Paper: PMC4872092
Gene lists read by software from the paper's tables and supplementary files (Rummagene). Names were converted to human gene symbols, whatever the organism studied; row order is not kept.

Column: supp_gkw110_Table_S5_s-Class3.xlsx-Cellular_Component-Unnamed_6
Caption: SUPPLEMENTARY DATA
Genes (10): ADIRF, CWH43, DNAJC2, ERG28, GZMM, HCFC1, RAX2, RER1, RIF1, SLC29A1

Column: supp_gkw110_Table_S2_h-Rank3.xlsx-Biological_Process-Unnamed_44
Caption: SUPPLEMENTARY DATA
Genes (8): ACVRL1, BIRC3, CTR9, MLH1, MRPL40, NUP133, PIK3C3, TYR

Column: supp_gkw110_Table_S2_h-Rank3.xlsx-Biological_Process-Unnamed_52
Caption: SUPPLEMENTARY DATA
Genes (5): ATAD5, CTR9, ECD, RAD52, WDHD1

Column: supp_gkw110_Table_S2_h-Rank3.xlsx-Molecular_Function-Unnamed_34
Caption: SUPPLEMENTARY DATA
Genes (6): DES, ERCC1, METTL3, MRPL20, MRPS16, RAD17

Column: supp_gkw110_Table_S2_h-Rank3.xlsx-Molecular_Function-Unnamed_41
Caption: SUPPLEMENTARY DATA
Genes (5): ATG5, EFHD1, ERN1, FEN1, RAD50

Column: supp_gkw110_Table_S4_s-Class4.xlsx-Biological_Process-Unnamed_7
Caption: SUPPLEMENTARY DATA
Genes (6): EDC3, METTL3, PPP3CA, SERPINA5, TPP1, WDHD1
